Gene lists read by software from the paper's tables and supplementary files (Rummagene). Names were converted to human gene symbols, whatever the organism studied; row order is not kept.

Genes (14): G6PD TMPRSS3 SCN1A IDUA TECTA MITF SCNN1B COL2A1 F8 ABCC8 SLC26A4 DUOX2 COL4A5 MECP2
Column: 41591_2025_3945_MOESM3_ESM.xlsx-Sheet1-Unnamed_2

Genes (654): POLD1 HPD RPS17 POU3F4 DNAAF2 RBM20 PROP1 PIK3CD FGF3 MYH9 PRKAG2 RPS24 TCOF1 ANKRD1 PAH COL4A5 CTSD BCHE CLPP AK2 ITGA2 ACADVL HBB MUTYH POU1F1 HYDIN CSF2RB HSD11B2 HEXA RSPH1 ACADS SLC5A5 CEACAM16 IL2RA TMIE COL3A1 KCNJ2 GLA HJV FOXE1 SLC6A8 TBX19 PSEN2 AGL PKP2 ALMS1 MYOZ2 RAG2 RPS28 JUP GSDME DLD COL9A1 ARHGEF6 IVD BRIP1 ODAD4 HMGCL TP53 NPC1 FBLN5 CENPF ESPN CFTR KCNA5 HBG2 TFR2 PDX1 HPS4 SDHA NF1 CSF2RA SDHB HARS1 EDNRB RIT1 KLF11 LDLR CASR LDLRAP1 TSHB TMEM43 SFTPA1 MAN2B1 OSBPL2 ABCD1 DNAH5 SLC26A4 TRIOBP TGFBR2 COL2A1 TSPEAR CAV3 RPS19 DSC2 AIFM1 ABCC8 FANCF INS RUNX1 DBT RB1 F8 APC COQ8A GNPTAB MITF PRPS1 COCH DIAPH1 CYP11B1 PYGM CLRN1 ILDR1 IDS RDX ALDH3A2 RPL5 EDN3 RSPH4A F13B SLC17A8 HSD3B2 CTNS HGD MYH11 DNAH1 JAG1 RPS26 AP3B1 DES F10 SLC2A1 CD3E RYR2 NBEAL2 NPC2 CLN3 EYA1 HARS2 MMADHC APOB CD3D SLITRK6 SLC2A9 CLN6 BLOC1S3 GALNS TRHR PAX8 JAK3 SLC7A9 ETFB BCKDHA MYO7A FANCD2 CARD11 NKX2-6 OTOF ALDOB F9 MAX TBC1D24 ITK RSPH9 CIB2 DTNBP1 TCN2 GPD1L DNAI2 GP9 KRIT1 LDB3 CPS1 LHX3 TMPO BAG3 BDNF WT1 GJA5 MYO15A F11 CTSK TPO FBP1 CSRP3 RAD51 MYLK TH SOX10 DNAH11 ACVRL1 CD247 PCDH15 GP1BA TPP1 DNAL1 KCNQ4 DNAAF1 PTS SLC25A15 CALM2 CCNO HPS1 P2RX2 GALK1 ACTG1 HMGCS2 HADH FANCA TSR2 MMAB TIMM8A AHCY KCNE1 OTOGL FANCB MYH7 CALM1 SCN5A GUSB TNNC1 NF2 CRYAB KCNH2 TTPA HYAL1 MLH1 HADHB BSND PTCH1 PLAU HPS3 SDHAF2 F7 SRY HCN4 LIG4 S1PR2 TERT TNNT2 SLX4 KCNQ1 ZAP70 STK11 PTPN11 WHRN CATSPER2 DNAJB13 GYS1 NLRP3 SGCD GCH1 POU4F3 SCNN1A KCND3 PROC IL21R TMPRSS3 MYBPC3 RAD51C AKAP9 ERCC4 CD40LG ABCG5 LMNA DRC2 ARSA CALR3 MYO6 GALT OPA1 FANCI CD3G OTOG DNAH8 DMD APTX PROS1 HGSNAT SLC17A5 FAH NAGS GYS2 FANCC CAV1 NFKB2 PNP BMPR1A SFTPC RSPH3 GDF2 CDH23 SMAD3 MAGT1 DCLRE1C PTEN BLM MSH2 MMAA GATA2 RPS27 ATP7A RPL15 SUCLG1 CLN8 IL2RG THRA COQ6 SGSH PTPRQ GATM IDUA FBN1 ANO6 GP6 TRDN SLC37A4 F12 CLCNKB MYL3 ASAH1 MEN1 IYD RAG1 ADGRV1 CISD2 PHKG2 POLR1D PCCB GSS DRC4 GNPTG ADA SUMF1 SIX1 TMC1 ACTN1 MCCC2 STRC MYH14 FANCE IL7R ASL MARVELD2 FOXF1 G6PD FANCG ASS1 SLC3A1 GH1 CCDC40 NME8 SLC25A13 GBA1 RPL11 FKTN DRC1 MSRB3 LIPA HAMP RET TMEM127 FOLR1 FH DHCR7 CORO1A NAGA COL4A4 GGCX BLK RYR1 CD36 ACADSB HEXB LARS2 PFKM ACTC1 ALB SUCLA2 DSP DNAAF11 COL11A2 PHOX2B TPM1 TECTA KCNJ10 ARSB GBE1 UBE2T DSG2 G6PC1 SNTA1 HGF SLC19A3 GLB1 CPT2 SYNE4 NAGLU HNF1A ABCA3 LOXHD1 CDH1 POLR1C PGAM2 SFTPD CLN5 GATA1 OTOA SLC25A20 SLC40A1 RPL31 SERPINC1 PCCA TNNI3 ARG1 NODAL AIP FLCN HADHA RPS10 EFEMP2 MPI PAX3 SDHD GRXCR1 POLE TG DNAAF4 CACNA1C TGFBR1 CYP27B1 HSD17B4 RASA1 HPS5 ADK GALC COL1A1 LAMA4 TPRN HNF1B EPCAM GALE DUOX2 PEX1 ODAD2 GJB6 F13A1 HRAS NOTCH2 PTPRC CTSA DNAAF19 CBS CCDC50 COL4A3 SMAD9 MAT1A SLC46A1 HPS6 IKBKG ABCC9 STAR CLDN14 KARS1 AGA MYPN PLN VWF MLYCD PEX6 LMBRD1 NKX2-1 DSPP UNC13D RAB23 TGFB2 DUOXA2 PMS2 SLC19A2 HSD17B10 BTD DNAAF5 CTNNA3 SFTPA2 GPSM2 BLOC1S6 GNS TSC2 GIPC3 MUC5B TINF2 MFSD8 MYO3A SLC22A4 VHL FUCA1 CEL FANCM TCAP STAT3 SLC39A4 GAMT GCDH SCNN1B MSH6 USH1C CDKN2A MMUT MTR MANBA BMPR2 JPH2 RPS7 DOCK8 PCBD1 F5 MCCC1 CACNA1S TGFB3 GNMT SLC7A7 DNAJC5 CACNA1D ODAD1 NKX2-5 SCN4B TAT ADCY1 ALDH7A1 OTC GRHL2 ETFA USH1G SMAD4 LHFPL5 ACTN2 ATP7B ESRRB OPLAH PLCG2 SMPX NAA10 KCNE2 KCNK3 ACADM FGFR3 PRKDC ETFDH MCOLN1 MTHFR SCN3B GATAD1 LAMP2 RPS29 NADK2 SDHC ITGA2B MYH6 EYA4 OAT TSC1 ACTA2 GATA3 CYP21A2 CCDC39 PYGL KCNE3 VCL DKC1 NARS2 ODAD3 NEUROD1 MYLK2 BRCA1 SLC22A5 TSHR COL1A2 CACNB2 BRCA2 KCNJ5 SMPD1 NEU1 QDPR GCK COL11A1 MTRR CASQ2 KCNJ11 TTN RPL26 ENG ELMOD2 DNAI1 PALB2 WFS1 HLCS PHKA2 MMACHC RASGRP2 ANK2 SERPINA1 GDNF ACAT1 F2 NEXN LCK NHEJ1 SERPINB6 ITGB3 FANCL PPT1 HNF4A GM2A BCKDHB PAX4 LTBP4 CP DNMT3B SFTPB MCIDAS ZMYND10 MYL2 OFD1 ATP6V1B1 PNPO LRTOMT APOL1 PRKACG DIABLO ASCL1 SPR SCNN1G ELN SCN4A RPL35A PRDM16 OPA3 SNAI2 DNAAF3 GJB2 PCSK9 USH2A BCS1L GAA LYST CDC73 PSEN1 P2RY12 RPL27 SCN1B SPAG1 CPT1A GP1BB
Column: 41591_2025_3945_MOESM4_ESM.xlsx-Milko_et_al-Gene

Genes (76): ABCD4 THRB DNAJC19 ORAI1 CYP27A1 SCN2A SMN1 MCEE SLC25A19 ACTG2 GLIS3 CYP4F22 FOXN1 RAC2 LPL TBX1 GRHPR AGXT KCNQ2 SIX5 HBA2 GLUD1 TUFM ANK1 NDUFA1 TUBGCP6 ASPA AVPR2 GABRG2 STAMBP STIM1 HCFC1 TECPR2 ETHE1 FMR1 PIGQ AQP2 EXPH5 INPP5E CNTNAP1 HBA1 KCNB1 PLP1 RFXANK IGSF1 ACSF3 TGIF1 CYBB ALPL STXBP1 PRF1 ALDH4A1 SLC4A1 TEK RFXAP AKR1D1 PHKB ATM SC5D EPB42 ITGB4 HOGA1 PHKA1 MTFMT ELP1 COL7A1 COA8 HSD3B7 NRAS PRNP SCN8A HAX1 RFX5 CYBA PURA CD320
Column: 41591_2025_3945_MOESM4_ESM.xlsx-DeCristo_et_al-CYP11B2

Genes (275): MYH9 MYL3 STK11 PAH PCCA LDB3 HNF1A MUTYH PYGM GJB6 CDKN2A ELN DSG2 PCSK9 PLAU ALDH7A1 ITGB3 TSHB TH F13B PCDH15 TGFB3 AGL TSC2 BCKDHA AIP TFR2 FANCA ITGA2B NPC1 QDPR SLC19A2 DBT HBB MMUT MTHFR LRTOMT PIK3CD POU1F1 SDHB CPS1 PMS2 CASR ALDOB NKX2-1 HBA2 HPS1 MITF GBA1 CPT2 F13A1 HLCS P2RY12 SCN5A CYP21A2 ACADM HSD11B2 STRC FBP1 ETFA UNC13D TNNI3 CYP27B1 HSD3B7 PHOX2B ATP7A EDN3 SIX1 ACVRL1 SLC37A4 APC PTPRC ASS1 DUOXA2 ACTG1 NBEAL2 F10 IYD ATM NAGS TSC1 INS CDH23 BRCA2 SMAD3 TRIOBP MYBPC3 GJB2 PDX1 ASL F8 CISD2 APOB USH2A GH1 SLC26A4 SERPINA1 TMPRSS3 PAX3 USH1C VHL TSHR SCN4A SMAD4 PCCB SLITRK6 DNMT3B COL4A5 RYR1 CLCNKB FGF3 PNPO GPSM2 FAH ATP7B ETFB IVD F5 ETFDH CIB2 COL2A1 HMGCS2 MLH1 SCNN1B LDLRAP1 ABCC8 FANCG GRXCR1 MTR GCH1 F2 GALK1 TNNC1 ACTC1 PHKA2 LDLR CYP27A1 COL11A1 FBN1 NEXN MMAA CFTR CBS MPI CALM1 BAG3 RPS19 COL4A4 FANCC NRAS SLC19A3 TPM1 MMAB F9 GCK VWF PTPN11 POU3F4 RAG2 GATA2 ADA DUOX2 TPRN OTC KCNH2 HBA1 TBX19 GALT SMN1 TCIRG1 MYO7A MSH2 SLC39A4 STAT3 PTS BRCA1 ADGRV1 OTOF COL11A2 G6PC1 IL2RG POU4F3 SRY SLC7A7 TG TMC1 CYBB HADH EPCAM GATA3 PAX8 IL7R HSD3B2 RFXANK COL4A3 SOX10 FGFR3 G6PD SCNN1G CD3D RB1 MYO15A PLN TPO HADHA CPT1A RAG1 MEN1 TECTA PROP1 PHKB MYH7 CYP11B2 PTEN ALMS1 HAMP ZAP70 SLC5A5 PRF1 CDC73 KCNE1 KCNJ11 RET LMNA RBM20 DES SPR TTPA ACADVL GRHPR GLA F7 BCKDHB KCNQ4 CD3E BTD USH1G STAR HRAS ACAT1 GCDH JUP CTNS EDNRB LHX3 HAX1 ATP6V1B1 HJV GAA JAK3 TNNT2 FOXN1 GIPC3 SLC25A20 MMACHC AGXT CARD11 SCNN1A ILDR1 MYO6 MARVELD2 CYBA MSH6 WT1 HADHB MTRR DCLRE1C KCNQ1 ENG ACTA2 DSP CLDN14 TMIE COCH HPS4
Column: 41591_2025_3945_MOESM4_ESM.xlsx-12-Gene

Genes (130): G6PC1 MEN1 COL11A1 SCNN1B ACAT1 RAG1 GAA USH1C COL4A3 PCSK9 HPS1 FBP1 LHX3 SMN1 TG CYP27A1 CPS1 CYP11B2 PDX1 DUOX2 PCDH15 IVD CIB2 APC HBB MMUT GCK TECTA MUTYH MSH2 INS PHKB ELN CASR CDH23 COL4A4 CYP27B1 FAH DUOXA2 PAH GALT MLH1 MYBPC3 OTC PTS SDHB SCNN1G TNNT2 COL4A5 PROP1 GJB2 PLAU MMAA KCNE1 EPCAM GBA1 ADA VWF SCNN1A RB1 ALDOB LMNA TBX19 TSHB CYP21A2 CPT2 PNPO BRCA1 APOB ACADVL ACADM LDLR CTNS MPI HSD11B2 DCLRE1C PCCA FBN1 TPO GALK1 HADHA F9 GCDH HPS4 MTHFR PAX3 ZAP70 SOX10 F10 BTD KCNQ1 GCH1 HAMP SLC25A20 RAG2 MSH6 HSD3B2 HJV HSD3B7 SLC37A4 SLC39A4 HLCS BRCA2 HADHB QDPR MITF MYO7A STAR F8 TTPA F7 ABCC8 JAK3 CBS TNNI3 TH NAGS HADH OTOF PCCB SLC26A4 SLC19A3 IL7R PHOX2B MMACHC RET SLC5A5 IL2RG COL2A1 MMAB
Column: 41591_2025_3945_MOESM4_ESM.xlsx-13-Gene

Genes (125): COL2A1 HSD11B2 GALK1 LMNA ADA GALT PDX1 F10 TBX19 FBP1 TG TSHB MMAA MMUT HADH ACAT1 KCNQ1 HLCS PTS OTC CBS EPCAM ZAP70 IL2RG TPO COL4A5 ABCC8 DUOXA2 HBB PROP1 BTD IL7R HPS1 PAX3 CTNS RET LHX3 OTOF CIB2 ALDOB TH INS USH1C HPS4 F8 PCSK9 HADHB COL4A4 APC TECTA SOX10 TNNT2 MYO7A CPT2 PHOX2B FBN1 GCK ELN CPS1 MMAB QDPR MTHFR JAK3 KCNE1 NAGS MUTYH SLC25A20 ACADM PLAU MEN1 COL4A3 GAA SLC26A4 SLC37A4 BRCA1 SCNN1A SLC19A3 LDLR F9 TNNI3 DCLRE1C MMACHC APOB G6PC1 PAH COL11A1 CYP27B1 MITF VWF HADHA CASR CDH23 SCNN1B HAMP GJB2 BRCA2 IVD FAH RAG2 MPI CYP21A2 GCDH PCDH15 MYBPC3 HSD3B2 MSH2 SLC39A4 PCCB HJV ACADVL PCCA SLC5A5 RB1 MSH6 SDHB STAR GBA1 TTPA PNPO MLH1 RAG1 DUOX2 F7 GCH1 SCNN1G
Column: 41591_2025_3945_MOESM4_ESM.xlsx-13_AoO_10-Gene; 41591_2025_3945_MOESM4_ESM.xlsx-13_AoO_2-Gene; 41591_2025_3945_MOESM4_ESM.xlsx-13_AoI_10-Gene; 41591_2025_3945_MOESM4_ESM.xlsx-13_AoI_2-Gene

Genes (274): COL4A4 HPS4 HADHA BCKDHA MLH1 OTOF KCNQ4 ALMS1 NBEAL2 MYO6 MSH2 SLC7A7 GALT FBP1 IL2RG FAH CASR TSHR BRCA2 ABCC8 F8 FGF3 IL7R CDKN2A CFTR FANCG SMN1 TG HSD11B2 SLC19A3 CPT2 CLDN14 PCCA PMS2 MYH7 FANCC PHOX2B COL4A3 PCCB FOXN1 TMPRSS3 MMAB OTC PAX3 ETFB NAGS POU1F1 PTEN SOX10 HADH GAA NRAS CISD2 ADA MPI SLC5A5 IVD FANCA ZAP70 RB1 CYP27B1 CYP27A1 TNNI3 TSHB WT1 G6PD PNPO DUOXA2 GATA3 SLC39A4 HBA1 GJB2 PLAU ASS1 ETFDH STAT3 MMACHC PDX1 RYR1 LMNA RAG1 PHKA2 ITGB3 COL4A5 PRF1 MEN1 NKX2-1 DES F10 LHX3 ADGRV1 PROP1 QDPR APOB SRY TBX19 TFR2 USH1G BAG3 RET TECTA GLA MYH9 HBA2 ITGA2B GRXCR1 HSD3B7 DNMT3B GH1 DSG2 CPT1A LDLRAP1 CDC73 MITF CYP21A2 EDN3 PAX8 MTRR MYO15A GPSM2 KCNH2 PIK3CD GCDH COCH SPR POU4F3 ILDR1 PCDH15 MTR F13A1 FBN1 JUP PHKB PCSK9 F9 CALM1 TMIE MMAA ETFA HNF1A GCK CYBA SIX1 MARVELD2 SCNN1G VHL CD3D USH2A ALDOB MUTYH HBB CTNS F13B PLN PYGM HAMP RAG2 RFXANK SERPINA1 TPO ATP6V1B1 KCNJ11 MSH6 TNNC1 SLITRK6 LRTOMT ACTG1 DSP MYO7A P2RY12 HPS1 ACAT1 GATA2 ACTC1 PTPRC TH DBT NPC1 FGFR3 EPCAM TNNT2 APC F2 TPRN HRAS INS AIP G6PC1 LDLR TMC1 CD3E HSD3B2 SLC37A4 CPS1 HJV CIB2 MMUT RBM20 GJB6 TGFB3 CARD11 KCNQ1 COL2A1 CDH23 SCNN1B BTD CYBB ACTA2 F7 MTHFR STAR TSC2 ATP7A KCNE1 PAH GRHPR SCN4A STK11 RPS19 SCN5A BRCA1 MYBPC3 CYP11B2 PTS CLCNKB SLC25A20 DUOX2 SDHB PTPN11 ATP7B ENG TRIOBP SMAD4 ELN UNC13D F5 ATM VWF STRC LDB3 CBS COL11A1 ACADVL HMGCS2 SLC26A4 POU3F4 AGXT HAX1 SCNN1A SLC19A2 EDNRB TSC1 ACADM GCH1 ACVRL1 TTPA ASL HADHB SMAD3 GBA1 TPM1 BCKDHB IYD USH1C GALK1 MYL3 JAK3 AGL HLCS COL11A2 GIPC3 DCLRE1C ALDH7A1 NEXN
Column: 41591_2025_3945_MOESM4_ESM.xlsx-12_AoO_10-Gene; 41591_2025_3945_MOESM4_ESM.xlsx-12_AoO_2-Gene; 41591_2025_3945_MOESM4_ESM.xlsx-12_AoI_10-Gene; 41591_2025_3945_MOESM4_ESM.xlsx-12_AoI_2-Gene

Genes (164): TMPRSS3 SPR ADA ASS1 HOGA1 COL4A3 OTOGL PHKG2 VWF TRIOBP SLC22A5 COL11A1 KCNE1 COL2A1 AKR1D1 CFTR MTHFR ALPL G6PD GRHPR STAR CIB2 KCNJ11 HMGCL ASL MCCC2 HPS4 ZAP70 GLUD1 HLCS IDS PTS CYBB IL7R MARVELD2 GCH1 TPRN TPO GALT TSHR KCNQ1 CLDN14 MYO7A SMN1 TSHB TBX19 SOX10 PHOX2B ARG1 CPT2 GATM JAK3 CASR F7 RDX DUOXA2 PAX8 GALNS SLC37A4 PNPO LRTOMT IDUA CYBA SLC26A3 ILDR1 RAG2 GAMT GAA HSD3B7 ACADM ELN HBB GRXCR1 ABCD1 RAG1 PCDH15 MCCC1 HADH SLC26A4 QDPR BCKDHB CYP27A1 ACAT1 DCLRE1C INS HSD11B2 OTOF FBP1 PAX3 RET PTPRQ TECTA PDX1 HPS1 TG LIPA OTC LMBRD1 MPI IVD DBT NAGS IL2RG ATP7B HADHB PHKB TCN2 MMAA F10 CPT1A GALK1 SLC19A3 GCK SCNN1G AGXT TMIE COL4A4 ABCC8 CBS CDH23 COL4A5 PAH MMADHC DUOX2 SLC5A5 LOXHD1 HADHA USH1C MTR HSD3B2 PCCB TMC1 MMAB F8 OTOG USH1G POU1F1 BTD BCKDHA SCNN1B ALDH7A1 CTNS GCDH SLC39A4 RB1 MITF ESPN PCCA GIPC3 PHKA2 ALDOB ACADVL F9 CPS1 SCNN1A MSRB3 FAH MTRR MYO15A LHFPL5 MMACHC GJB2 TH ARSB
Column: 41591_2025_3945_MOESM4_ESM.xlsx-Table_S2-Table_S2_Gene-condition_pairs_on_Early_Check_panel_1_9_28_2023-6_10_2024

Genes (28): ASPA SLC25A20 SMPD1 NPC1 GALC ARSA MECP2 TTPA SLC6A8 GUSB RPE65 SGSH DHCR7 MOCS1 SLC2A1 TSC1 TCF4 SCN1A OAT GSS CYP17A1 CDKL5 ATP7A SLC25A15 NPC2 DMD TSC2 PLPBP
Column: 41591_2025_3945_MOESM4_ESM.xlsx-Table_S3-Table_S3_Gene-condition_pairs_on_Early_Check_panel_2_9_28_2023-6_10_2024

Genes (73): BCKDHB MCCC1 PAX8 SMPD1 ETFA GCH1 PCBD1 PCCB SLC22A5 TSHR ETFDH GLA DUOX2 DBT TAT MCEE PCCA HPD MTRR LMBRD1 THRA MTR ETFB MMACHC MMUT ACADVL DLD GALE ADA MMADHC SLC25A13 HMGCL ARG1 IVD CPT1A MMAB MAT1A MMAA ACAT1 MCCC2 PAH SLC25A20 BTD GCDH G6PC1 TSHB GAA BCKDHA CPT2 IDUA FAH ASS1 CFTR GALT MLYCD QDPR ASL G6PD TG SLC5A5 HBB PTS HADH CBS OTC HADHB ACADM IL2RG ABCD1 TPO HLCS GALK1 HADHA
Column: 41591_2025_3945_MOESM4_ESM.xlsx-DeCristo_4_Commercial_NBS-Additional_file_1_Table_S1_Gene-disease_pairs_listed_on_all_four_commercial_neonatal_genomic_screening_panels

Paper: PMC12520013
